Paper: PMC10951990
Source: Rummagene, which extracts columns of genes from supplementary tables. Genes are given as human symbols even where the study used another organism, and not in the table's order.

Column: mmc1.xlsx-gbm_gtex-gene_name; mmc1.xlsx-gbm_tcga-gene_name
Genes (1093): PRKACA, CIRBP, MSL3, TFEB, LRRC57, ZMYND8, U2AF1, NGLY1, ZNF688, RPL9, MECOM, SLC4A8, NADK, ZNF410, MKNK1, DTL, DYNC1I2, MIS12, OLFM1, RHOT1, INTS10, KIDINS220, POGZ, CYB561D2, NEK6, BAIAP2, PLCB1, SLC9B2, TPM3, CEP63, ZNF814, A2ML1, NPC2, MITD1, NPIPA3, HPCAL1, OTUD5, NIP7, MBP, TRIM11, ACAD8, CDCA7L, BCS1L, SPP1, ARID1B, HK3, TAF10, SLC52A2, ROBO2, TARDBP, CDH7, CNOT1, POSTN, UTRN, GK5, CDH12, ADPGK, ME2, IGFBP3, CERS5, CAMTA2, ECHDC2, MAPK6, FAM3B, TUBB3, PRC1, HMOX2, FBXL15, TBC1D1, ISL2, LRRC34, ODF2L, SSBP2, GSTM4, TZMP1, DOC2A, HM13, FAIM, ARF1, USP7, DDX39B, DBI, THOC5, ZNF397, ENC1, CELF3, CLASP1, MRPL28, TMEM106C, UTP15, ANKRD42, ATP1A3, SLC50A1, CSGALNACT1, SRRM1, FCGR2A, TNFRSF8, ZNF48, WDR13, PAK6, CNTN6, DCTN1, TNK1, ABI1, COL22A1, YWHAZ, CCNE2, CDCA3, ANKRD28, NPIPB3, AKT1, MATK, EZH2, ZNF574, SIGIRR, KCNMA1, SYNJ1, FAM178B, SERPINA1, AKT1S1, PLSCR1, RPL8, SLC7A8, MCF2L, S100A2, ZBBX, RAD52, NLRP2, GPS1, NRG1, CELF4, SDR39U1, HDAC6, CD200, ACP6, HMMR, LAS1L, PHACTR1, CD276, ZNF613, RAB25, ENDOV, MGAT4B, STEAP2, LPAR1, RGS12, SEPTIN4, PLCB2, ZBTB38, ATP5MF, WDR45, NRF1, CCDC125, PTMA, OGDH, NECAB3, CPA4, CAPN3, COMMD3, RTN3, ALG1, PLEKHA5, DFFB, TMEM25, CD37, B2M, USP48, ZNF470, MARCHF10, CRYAB, PTGES2, CD74, SMIM24, CCND3, ZFP62, GAK, BID, ELOVL1, PSME3IP1, GRB7, MOV10, EHBP1, NRP1, TPGS2, APP, NUP93, SLC67A1, PACSIN1, MERTK, TUBB6, TRIM59, LEPR, DCDC1, AP2B1, ST3GAL4, OTOF, MRPL34, CAMK2B, PAM16, NEDD4L, GDI2, CAMKK2, TRPV2, CTNNA1, ADGRL3, IFT20, PLAGL1, GPM6A, MXD3, AKNAD1, LRRFIP1, REPIN1, NR3C1, DCAF6, RPAP2, ART3, MAU2, ACTN1, ST7L, C1QTNF5, SLC25A22, GNPDA2, ZNF875, SERPINA5, R3HDM1, SUGP2, SAFB, KALRN, NSMF, PHLDB1, ZNF37A, MADD, TMEM68, FBXL6, GRIPAP1, TMEM229B, RCAN1, RAD54L, ST7, PHACTR3, RPS15A, CYTH2, PTH1R, PXK, MAPK10, MLIP, HMBOX1, CACNB3, EPM2A, CCDC112, KHDC1, TJAP1, FAHD1, FABP6, KCNAB1, CLEC2D, SULF2, SLC25A32, MGST1, PPP2R5C, ACADVL, ITSN1, SIRT5, DTNB, IDH3A, CALHM2, DHRS1, TRMT11, DLGAP4, FBXO3, DKK3, SENP2, ARL6, TTC21B, UFSP2, HLA-DMA, HMGXB4, CD81, RASGRP4, CASP8, PKM, FAH, PIGA, ZNF391, RAB7A, NETO1, ABHD14A-ACY1, OLR1, DMTN, CYP4F2, SMARCA4, SPARCL1, EEF1D, NPIPB4, QKI, CIZ1, FAM184A, SYT7, ANKRD12, TGIF1, SLC2A11, DNAAF11, LYPLA1, NAV2, CNIH4, ARHGEF9, TBCD, TCF12, SLAIN1, MAGI3, PAX6, GPATCH2L, SLC35B1, CAPS2, TARS3, ARL14EP, ERC2, MYO9B, DCXR, PYCR1, NCALD, CAPN2, RAD51C, NIT1, SULT1A1, SPATS2L, PPP1R3F, RAP1GAP, STIP1, WNT5B, ICA1, APBB3, MBD1, MORF4L2, ADA2, RIMKLB, TSN, LYSMD4, AMZ2, LMO7, ZFYVE21, SLC11A1, SNAP25, NFIA, MADCAM1, FAM131A, HBS1L, PIANP, NDUFA9, FLNB, LEFTY2, UROS, SORBS1, CDK4, PHC1, TCP11L2, SLC25A45, LTBP4, CADPS, PXN, AKT2, UQCRQ, ATP2B4, ZNF655, MAP1S, EXOC7, EFNA1, CIAPIN1, FTO, SLC47A2, PCTP, EIF4A2, ZNF585A, ZNF423, ATP6V0A1, SLC4A11, CALCOCO2, HOOK2, NCF4, TMEM248, STRADA, RPS10, NFIB, ASPM, THEMIS, OTUB1, PPP4C, DHDDS, INPP4B, HNRNPLL, CACNA1D, POLR2I, TRAPPC2L, TP53TG3D, BTBD10, SEC14L1, PDE4DIP, BLTP2, CHRM5, MEF2C, LTBP3, TPM2, TCF7L2, NDUFB5, VIRMA, TPD52L1, PIK3CD, CALM1, PDLIM2, SEMA5B, TTC3, AGRN, FGR, GRIA1, CHTF8, ZNF107, ASH2L, LIMK2, STARD3, NCBP2, FAM180A, TGFB1I1, NUDT5, TPM1, SLC14A1, LMF1, NAGK, HSD17B1, VARS2, RANBP1, ZCCHC9, PLCH2, SSBP3, REEP5, SYTL2, MCF2L2, SSX2IP, SOD2, SCML1, ARHGEF1, RPS3, MRPL10, ARL6IP4, HSD17B4, FHL1, NEK2, ST13, SHANK2, MAPKBP1, DGKA, ACAA1, SCAMP5, TNFRSF14, KLF7, NAALADL1, WNK4, PAK1, GRSF1, SBF2, GOLGA8B, NPHS1, CYP26B1, IL1RAP, NUMA1, TFG, PANK4, AK5, ARHGAP26, TNFRSF1A, SYNCRIP, OCRL, SCRIB, CDKL3, KCNA2, MLH1, PPP2R3A, MCFD2, CACNB1, NFATC2IP, SLC5A6, LIMS1, MPPED2, PRXL2B, AGAP1, LILRB2, RPS3A, PIK3C3, EPB41L2, GPR137B, USP14, LIMD2, DAGLB, SEPTIN11, OSCAR, COPZ2, GRAMD1A, SCO2, AMPD3, ADGRL2, RPS27L, POLR2F, SLFN13, PIGN, ZDHHC8, ARPP21, GNPDA1, JAM3, FKBP8, CACNA1C, MUTYH, SDCBP, TIAL1, MBNL2, ITK, TBC1D24, GRIK1, LTB, AGAP3, TJP2, VSTM1, GUK1, SLC8A1, CRTAC1, RPS6KL1, EML2, MT2A, SETD4, CD59, EPB41L1, NME4, NDUFA5, IKBKG, PACSIN2, IGFALS, SLC12A4, SPHK1, EXOSC3, COPS7A, ARHGAP39, DCTD, QTMAN, NUP62, LONP1, MPDU1, ABCA10, CHMP4A, SLC38A6, NOL8, SFPQ, SFXN5, MXRA8, MAPK8, B4GALT4, MEGF11, DSN1, RPL17, PCBP4, KCNIP4, AHCYL1, MATR3, PSIP1, CD63, XBP1, SLC43A3, NDUFA10, SMTN, ARHGEF12, AGER, SEC16B, PRKAR1B, NDUFB2, CORO6, PDHX, PAOX, CMC2, ATG13, AMT, MCM7, PFN2, TNK2, MAGED4, TACC2, BSG, FBF1, TPD52, VCF2, CD28, ZBTB20, ADAM10, BRF1, ARFGAP1, TTC7A, STAC3, RAN, KCTD20, B4GALT2, INO80C, HDAC10, LILRB1, CHI3L2, HLA-DPA1, CLSTN1, KIAA0513, TMC2, DPP3, MID1, RCHY1, SDHA, CMSS1, SERF1A, RGS3, SLC2A6, SLC38A1, SLC66A2, CDK2AP1, FGD4, PTCH1, NMT2, CREB5, GBGT1, P3H1, NFATC4, PFKFB3, CLPTM1L, IRF3, TTLL6, CYB5R5, PHF23, STX1A, CAMK2D, IQCJ-SCHIP1, BCAR1, CTSB, CHFR, CTNNB1, TADA3, PIGH, KDF1, MCTP1, DNPEP, MTCL1, ABLIM3, CKLF, YBX3, HAPLN3, MBNL1, BECN1, VCL, FAM107B, HNRNPH1, EIF5A, ACSF2, NFIC, MXRA7, TMUB1, CKMT1B, SPINT2, CELF1, AAAS, TIAM2, SEC31A, POC5, ZNF219, USE1, HMGN1, SP100, UFD1, ZC3H14, DNM1, ARNT2, GLUL, MROH1, CKAP2, DDX24, GABRA2, WDR37, KMO, AFF4, MPG, PRDM2, CREM, DNAH11, APBB2, CDK5RAP2, CD4, PFKM, CHRNB1, DCAF5, NDRG4, PPP1CA, ZNF706, THOC2, PDZD4, ADGRG1, ANXA2, ISYNA1, NAPA, TMED1, CARD8, PRPSAP2, OSCP1, NDFIP2, EXOG, DTYMK, FXYD6, STARD10, LRRC17, NR4A1, ARL1, NCAPG2, TSPAN15, RNH1, LGALS9, MAD2L2, FAM13A, CDK1, BMI1, ZNF549, GIT1, TM6SF1, FBXO25, TMEM255A, RALGAPA1, TMPRSS13, ELMOD2, TMEM175, PCDH11X, EMP3, SH3BP1, AHI1, TADA2A, SLC16A3, IRF5, ARHGEF25, CHID1, ZNF821, TGFBR1, PHF7, KLHL2, BLM, ZFYVE16, CHEK1, ARHGEF7, ACSL6, CBFA2T3, DTNA, SMCO4, PNPT1, PREPL, PTMS, GALE, ALG13, MIB2, BRSK1, MINK1, GSN, LUC7L3, TIGD6, CLASP2, SLC4A3, HIVEP3, CPT1C, SELENBP1, DUSP3, FAM149A, CPSF4, ITGB1BP1, DYSF, SRI, DVL1, SLC25A14, ARHGAP9, PIK3R1, ARMC2, METTL21A, SPART, STAP2, CLDN18, LYSMD3, ZNF561, LY6E, ACYP1, APBB1, NIPA1, CADM1, NRXN1, DNASE1L2, NR2C1, SPTAN1, SLC7A7, BANP, CLEC4A, RUMY1, LMTK1, RMDN1, DIO1, MEAF6, ERCC2, NPRL3, SORBS2, CYSTM1, SHC4, MAPK13, TNNI3K, ASAH2B, RNF41, LSP1, FBXL20, DMRTC1B, HBP1, TLE5, TFDP2, ST6GALNAC6, DBNL, TRIM13, DTWD1, PISD, LY9, MAP7, PTPRO, DOCK10, ZFP36L1, RGS6, OSBPL9, CD300LF, RPL23A, DOK3, LSM2, GNB2, EPB41L3, TUBB4A, TBC1D9B, RNFT2, RSRC2, CDK5RAP3, RTBDN, APC2, CLDND1, LEF1, ZNF317, LRRC36, NREP, EFEMP2, UGP2, TMEM91, BOD1, PDE4C, TMEM63B, DDX5, MOK, FASTK, SAMD13, POFUT2, ANAPC13, PTPRD, FBXO7, RPS24, ZSCAN31, LST1, SMYD3, STIM1, EXT2, USP30, LITAF, HNRNPK, TNS1, DVL3, CORO1C, MRPL23, CACNB2, TMEM165, EIF4A1, BDNF, CNOT7, TBC1D10A, RNPS1, PARVB, GPS2, TMC6, SAXO6, TCF4, CHAD, DMRT2, PLEKHG5, DPP6, SNX14, TCP11L1, TECR, CSTF1, HNRNPUL1, KRABD5, UBE2D3, TXNRD2, MGAT1, CPEB3, XAF1, KPNA2, ZNF790, DLGAP1, ERCC1, JADE1, IFITM10, NAA20, MRPL55, KIF15, ABCC12, NF2, PKLR, JRK, DHPS, TANC2, NRCAM, MDM2, PPFIA2, CPSF6, PLD1, AKTIP, TM2D3, FAM86B1, USP5, DAZAP2, FAM156A, PPM1A, PDXK, ATP1A1, S100A4, KIAA0930, YTHDF3, ETNK2, CERS4, OAZ3, CUZD1, GNAS, RPUSD3, SLC16A10, BIVM, MAP2, REXO2, SMARCD1, HMG20A, B9D1, MS4A6A, NDRG2, RIIAD1, SHISA5, PTP4A2, TATDN1, RUNX2, ALDOA, PROM1, SLC13A3, PPFIA3, DDR1, NPC1, PLEKHA1, PUS7, CNOT12, MYOM2, PNCK, HACD1, CCDC74A, TRPT1, PPP6R3, ABCF2, MMEL1, SETMAR, SLC38A5, ARHGEF2, ATOSA, GMFG, RIMS2, DNAJB12, DNAJB1, PNPO, STK25, ZNF140, DMKN, WDR1, CTNND1, NT5C, BAZ2A, TBC1D26, VGF, SCP2, WWOX, PPIL3, NDUFB1, LMNA, RGPD3, MEST, TMEM196, SMAD1, BSCL2, ABL2, ZNF101, RPL3, ATRX, CCDC92, MXI1, RAB5A, CYRIB, RBFOX3, BSDC1, MYL6, SLC26A6, SLC29A1, KIF1B, TTLL7, AP2M1, NSL1, CHCHD5, NCLN, TSPAN4, REEP1, SLC41A3, KANSL3, CDK10, POLR3H, PTTG1, CFL1, ATF7, FRMD4A, TC2N, POMGNT2, CACNA1A, ATP5PF, CFC1, HOMER3, FGFR1OP2, ADAM15, MYBPC1, ARHGAP44, SEPTIN8, RELA, CALM3, SH3BP5, EIF4E2, MECP2, KLHL1, NTPCR, RPE, CNN3, LINGO1, MCHR1, CEBPZOS, ATPAF1, KIAA2012, ANKS1B, SEMA4C, TRAPPC12, NFYC, ROS1, TANK, NBPF26, CD163, ZEB2, TP53I11, MAP7D2, FKBP10, KIF9, LMBR1, RAB3IP, MTHFSD, CARNS1, RNF4, PIGP, PLCH1, CREBZF, NOS1AP, LRRFIP2, CD151, SERPINI1, BCDIN3D, PSME2, RIOK3, ZNF737, KRT7, FGFR2, SNAPC2, IFT122, FAM78A, PRKACB, ASPH, RPL15, GRB10, MAGI1, TROAP, IQGAP2, HDLBP, IDH1, EIF4G2, PUS1, MTMR1

Column: mmc1.xlsx-luad_gtex-gene_name; mmc1.xlsx-luad_tcga-gene_name
Genes (926): CD24, TRAPPC12, SIRT5, UMODL1, MAN2A2, PLCB1, XBP1, P4HB, FGF11, ARF1, HMBOX1, RBM3, PTPRQ, UCHL1, NPIPB4, RGS5, CCND2, SLC9A3, NTMT1, CDC37, ENO4, VARS2, DCPS, DUS2, MGAT4B, ODF2, NDUFB4, REXO2, NUCB2, HDGF, HNRNPH1, POMT1, TTC14, SERPINH1, ZNF470, RPL13, SPG21, DDAH1, TMEM37, BCAR1, NTPCR, MCM7, SSR3, GTF3C5, TRIP13, GNL3, COX20, PHACTR2, TRABD, FRA10AC1, CANX, SLC39A3, UROS, TMC6, ARRDC1, VEGFA, CHEK1, FCMR, DDIT3, CRYZ, CAPN1, PTGES2, NKX2-1, RBMS1, COL4A2, FAM107B, CTPS1, MAPK12, CDC42SE1, SSPN, PTMS, APBB3, SAMD13, ZFP64, TMUB1, EVL, TFG, SHISA5, TFPI, FAS, FEZ1, ITGB5, ZFP1, C1QTNF5, FAM53A, PICK1, MEF2C, GTF3C1, LGALS9, STRADA, PANK4, PARP8, PEA15, ASPH, PPP4C, ME2, ARHGEF12, MUS81, CTHRC1, SRSF7, PABPC1, CYSTM1, PCMTD1, CYB5R5, SMAD1, SSBP3, ATP2B3, RANBP3, FARP2, TECR, CCNG1, RPL7, SLC39A12, PFDN5, RNASEH2C, CAMKK2, CSNK1D, ARFGAP1, LAMTOR1, DHRS13, PDCD6IP, RABGGTB, LEPROTL1, CCNB1IP1, NR4A1, ZBTB17, ASZ1, RNPS1, ERGIC3, NAPEPLD, SLC4A11, TMEM175, HDAC10, ZFP36L1, MARK2, GCA, PTPN6, RANBP1, GDPD3, SLC39A4, SLC39A14, LETM2, MYL6, ADH5, MCFD2, PLEC, DUS1L, LMO3, PRPF39, PRDM1, WARS1, ESPN, FXYD2, HDLBP, TBCA, NDUFB2, ANKRD28, LPCAT4, RBM39, RNF187, FCGRT, SLMAP, CSF2RA, CD247, TUBB6, PHC1, AMT, MARK3, MRPL55, TSKU, PHF1, ZNF529, HPN, PPP1CC, PPP2R2A, COPB2, CARD10, MTA3, VKORC1, COPS7B, MAEA, KLRD1, STARD3, PRRT1, RNF214, DEDD, MCRS1, ALDH3A1, ECI2, NDRG4, TTLL6, TPGS2, EPS8L2, TBC1D17, CARS2, CD63, CD86, UNC79, HMOX2, SEPTIN5, IRF5, GART, ZNF845, CD81, SLC11A2, COBLL1, TYMP, PHPT1, FMNL1, NDUFS7, MCCC1, CFL1, PTTG1, SPARCL1, SGSM1, HM13, NAA10, RNF126, PLEKHG3, CARD8, NCBP2, GGA3, CPSF6, GLT8D2, PLEKHA1, PRKAR1A, IRAK1BP1, TBC1D10A, CEBPZOS, CARHSP1, PLAUR, KXD1, IDH3B, SH3BP1, IRF9, CAST, NELFE, NOX4, ANKRD49, ABR, C2CD2, TXNRD2, RASGRP4, DTNBP1, RPL17, PTOV1, NAT9, CACNA2D2, MID1, CRYAB, ZBTB38, PEX1, LY6E, ABHD12, LCN10, NBN, GJB6, RABGEF1, NR3C1, SDCBP, FURIN, AKR1C3, SLK, MZT2B, USP14, PGAP2, SLC35B1, ACAD8, CAPN3, ACTG1, NFIB, SERPINF1, ARID4B, NFKBID, OTUD5, MEFV, SFXN4, DAP3, EXOC7, CEACAM1, DOCK9, TK2, CA5B, ACAA1, CPA6, FSTL3, G3BP1, PAM16, ZNF608, SRP14, TRPV2, GALE, STAT6, SLC25A39, SLC19A1, FGFR3, DDR1, FADS1, NUMB, ZNF384, IKZF1, CNOT1, TXN2, PANK2, ASGR1, ALG13, PGAP3, NAP1L4, HERPUD1, GPR108, ZFTRAF1, ACTB, ZNF219, SET, TMEM91, MFF, SIGIRR, FMN1, HTRA2, WDR86, COMMD3, CPM, ENTPD6, NUMA1, CYRIB, CADM1, TOMM40, TSPAN19, UGDH, FBXL6, FBLIM1, PDXDC1, PHF11, IL33R, GPX4, MDFI, SLC16A3, PAOX, MOBP, DAZAP2, SUB1, COX7A1, ZNF423, HNRNPC, CD59, TCF4, MSH6, RPN1, FXYD1, ZNF84, LCK, PHLDB2, LTBR, CASP8, PRC1, WRAP53, APH1A, ARHGEF2, PALM2AKAP2, ARHGEF7, TSPAN4, TLE5, SGK1, MYH14, ARHGAP23, CLK1, ACOT7, CENPT, KLK6, THAP4, DDX3X, CNOT10, BOLA1, ZNF692, ENY2, IL32, AHI1, LAS1L, ICA1, ATXN2, LRRC46, NR1H3, ZNF839, NT5C3A, SEC23B, WDSUB1, UCK1, GALNT6, MIB2, ENSA, CNTFR, RPL18, ASPSCR1, BAALC, PIGF, CDK4, WDR37, ZFAND1, ATP2C2, HMGCR, NEK10, CREM, CD226, WDR54, MPDU1, GUK1, PHACTR3, WDR13, ARL6IP4, PIGG, MLKL, KCNMA1, SLAMF7, POLR2E, ZNF581, LIMS1, UBXN1, NDUFAF3, VPS11, PKM, SORBS2, MROH1, ACACA, CMC2, HPS4, ATXN7L3, TPT1, ZNF613, CYLD, SLC5A6, CAND1, UTP23, PCTP, MACROH2A1, PAIP1, EWSR1, INPP4A, NCF4, RPS3, ACSF3, EPB41L2, ATP1A1, FBXL2, CMC1, COA8, CHMP4A, LARP4, GMPR2, IFT46, NUDT6, ERBB4, PPIL6, REEP1, CS, TDRD6, PITPNC1, ICMT, ZEB2, RALGAPA1, NASP, RAB13, MPHOSPH9, BCAT2, SMAD2, ECHDC1, SAT2, SMTN, SLC26A6, CTDSP1, PRMT1, TBL2, SLC30A4-AS1, BAG6, SUMO3, PIGA, ZNF655, PFKFB3, HAX1, BPTF, SLC8B1, NDRG2, COPB1, STXBP6, RBM38, SYNE4, IFI16, MGAT4A, CORO1A, MATR3, RPL8, RPSA, EIF4G2, GNAS, MYL5, GMFB, FTO, DHFR, MESP2, CD36, CPSF7, GNG4, CDCA3, ALAS2, UQCC1, CLU, TPD52L1, BRD9, METAP2, NDOR1, SNAP23, DDX11, ZMYND10, SNX2, THRB, RPL21, PRMT7, ST3GAL4, NRBP2, DNMT3A, TBC1D2B, LIMD2, ANK3, PTPRO, GMPPA, BIVM, EFEMP2, MLST8, SEPTIN7, TTLL5, SH3YL1, SEPTIN8, POLR3E, LRRFIP2, MUTYH, FANCI, STAP2, INPP5K, ZGPAT, LILRB2, UBE2D3, TNS2, BAX, CTSB, COL16A1, LST1, F12, EPB41L3, GFOD1, ARSL, ATG12, DDX24, SH3BP2, TCEAL4, ACTR10, LRRC41, VTCN1, PMEL, CNDP2, CIB1, MEGF11, HMCES, RAPH1, SLC9A6, P3H1, UFSP2, IAH1, HACL2, INPPL1, NOL8, DNTTIP2, GALT, TMC5, KCNA2, WDR41, LSP1, MAP2, MACC1, DMTF1, XAGE1B, HIVEP3, PLAGL1, ARL1, NONO, IL1R1, CCNC, TFB1M, TMEM138, SGSM3, GUCD1, FEZ2, DDX5, SALL2, ARID1A, SH3BGR, NF2, FHL1, FN1, CHIT1, GRIA1, DUSP10, GSTZ1, PTPN5, DENND3, TADA2A, ATRX, TRPT1, SNF8, PTMA, MYD88, MATK, TMEM259, PARP10, HMGN1, SPATS2L, TMEM184A, SLC25A22, EIF5, AZI2, ARHGAP1, ADAM15, ANO2, UBE2C, CTNNB1, CALD1, YIF1B, PITPNM2, DHPS, BRF1, ESPL1, TRAF4, NARF, ZNF641, ATP5F1A, INTS8, ADGRG1, REEP5, CALHM2, YTHDF3, DRC4, DDX39A, PARVG, THOC2, RABL2B, CDKN3, NME7, NUCB1, NGLY1, MEST, UMAD1, PDK2, CYTH2, GSN, PTK2, ZNF48, PUF60, APP, DDHD2, FCHO1, ZYG11A, COASY, GTF3C2, RAN, LRRC14, NOL4L, MOV10, TIMCC, TSC22D2, DBNDD2, SEPTIN9, TPM1, IFITM10, LIMCH1, PIGN, NDUFS8, CD72, KCNMB3, TMEM237, SLC2A8, RGL4, PCLO, NUP85, RPS20, WDR45, USP10, SLC26A1, HLA-DMB, VIRMA, MARCHF1, CCAR2, TIAL1, SHMT2, GFUS, RPL23A, S1PR5, NEDD4L, CD9, EIF1, PML, TLR1, ZNF518A, DDX17, AKT2, PAK6, METTL8, WDR1, BMI1, STARD10, POR, UBXN8, PHLDB1, CCDC28B, CALM3, OSCAR, NBPF26, TGFB1I1, TMEM218, FES, GPS1, CIAO3, RHBDL2, DENND1B, ARHGAP4, CYFIP1, RUSC1, TMTC1, CLK3, CERS1, HIPK1, TMBIM4, ARID1B, MVK, HLA-C, RAP1GAP, OAZ3, OSBPL9, CDK1, CUTA, FAM120B, TIMM17B, CD44, STIP1, SLC18A2, ECHDC2, NR2C1, BCKDHA, GSTK1, IL15RA, FTH1, LCN6, HMGB2, CNPY2, MAP3K7, UBAP2L, TMPO, NKG7, SIRT7, PRKAR1B, SRRM2, IFT122, AMPD3, DCAF11, GRIPAP1, DENND5A, NFATC4, DBI, PPP2R5D, OTUB1, XRCC3, TSC22D3, WBP1, RPP30, RNFT1, ARHGEF9, TRIM22, NDUFB5, RNF41, CHST12, ARFIP2, OXA1L, CYP4B1, DMBT1, GRB10, NEIL1, BAZ2A, NUP98, ST6GALNAC6, CIZ1, NAA40, SBNO2, ITGA5, EED, USP39, TACC1, CCDC85C, ERF, DSN1, PRR5, RABL6, RPS15A, EIF4A1, CYBA, REPIN1, PDCD2, TGFBR1, HSD17B1, SPINT1, ARHGAP25, CACNB3, FDPS, MDM2, CIMAP1B, NCLN, PPIP5K2, SMUG1, FCGR3B, DRC8, ZMYND8, GNE, BAIAP3, LBR, FPGT, ISYNA1, MEMO1, RGL3, TRAPPC1, EPS8, SCOC, SLC11A1, EEF1D, ARHGDIA, HEXIM2, EIF3C, MRPS25, RCHY1, LPAR2, ORMDL1, CDK16, HSD17B4, DENND2B, HABP2, MBNL2, PPP1R12B, CDH11, CYP3A5, TSPO, INO80E, OTX1, ELOVL1, OLAH, NCEH1, BCAP29, ZNF580, ANP32E, EML1, TMEM67, GET1, IRF3, RELB, LIG1, PARP12, TMEM71, AP4S1, PRKD3, ADPRHL1, ELF2, SETD4, TMED4, DNPEP, GDPD5, ECH1, FBF1, RPLP0, ZNF181, POP4, ILF3, DAG1, SULF2, GALK2, LETMD1, DLG1, FAM149A, PHF12, FBXO3, MLH1, TOM1L1, MPP1, FOXJ3, SLC12A9, COMMD1, CD163, IMPDH1, PRSS22, BLOC1S1, NEK3, YWHAZ, FBXO25, USP47, ADCY4, ITGB2, CASP10, PHF8, SPAG4, ABHD3, POLG, SPHK1, NEK9, HSCB, KLC2, RGL2, MICOS10, LYST, NDEL1, PCID2, DENND5B, MICAL1, DNAJC6, RPS9, CDK5RAP1, CR2, SSB, TARDBP, MTHFD2L, PAX6, CAPG, SRP54, CEP112

Column: mmc1.xlsx-brca_gtex-gene_name; mmc1.xlsx-brca_tcga-gene_name
Genes (1121): LUC7L, ZNF692, UBALD1, PTPRN2, DMTN, PSMA4, LST1, PGAP2, FBXO5, CATIP, TMUB1, SEPTIN9, SLC25A29, ATG10, TJP2, BUD23, LAMTOR1, CAPN1, RNF126, SDCBP, TBC1D10A, IRF3, CYSTM1, CUL9, CUEDC1, RAB43, CTNNA1, SRP14, GFOD1, NUP85, MITD1, PSTK, MARK3, MAGED4B, LRRC61, ODF2L, ABCG1, TFAP2A, TARBP2, TPD52L1, ACTN1, EIF4E2, NELFCD, CALHM2, TRAPPC1, PAX6, CORO1A, STXBP6, MB, AGPAT1, MPHOSPH9, ZFTRAF1, RASGRP2, PARP8, PLXDC1, ASCC1, RGL3, TIAL1, BRSK2, HPN, POLR3GL, TCF12, BAZ2A, LRBA, ARHGAP25, SRCIN1, DPH3, PRDM1, HNRNPC, CAND1, YBX3, MAP7, GUCD1, CAPN3, IRAK1BP1, ZMYND10, MFGE8, SDR39U1, IRF5, MBNL3, FAM114A2, NT5C3B, LY6E, SFXN4, TRPM7, SAXO4, HOOK2, DRC4, ABI2, RANBP1, SLC7A7, SPAG4, CLEC7A, DYNLRB2, AHI1, NR2C1, ARFGAP1, FKBP9, TOMM40, EIF4B, CNOT1, ATXN2L, RPL10, HDAC7, DDX24, OAZ3, TMEM138, PMEL, RNF41, PROM2, NAA40, PRODH, RAP1B, ELOVL1, VKORC1, SEC14L1, SGSM1, DNAJB1, SLMAP, EPN3, ZNF83, UBE2I, CCNG1, KIF15, BPHL, ZEB2, GNAS, KIF12, PFDN5, INPP4B, AP2B1, SUMO1, MGAT4A, TYW5, TCF4, TBL2, TUBA4A, MGST1, ANKRD12, ACAA1, MMP11, AMOTL2, WDSUB1, SET, UBE2V1, PEX10, RERGL, PRPSAP2, ORC4, HSCB, PDE4DIP, CIAO3, PTMA, ARRDC1, MARCHF1, BCAR1, TMEM67, MED24, UBXN1, SRSF10, MIEF2, TBCD, PCOLCE, SLC44A2, NFYC, CD63, CCNC, SLC39A14, UFSP2, FARP2, CEBPZOS, PIGU, NELFE, SYS1, COPS7B, BCL11A, POU5F1, ZFYVE19, FTO, DCAF11, RNF167, DDX19B, CYFIP1, ZNF613, SSBP1, MRPL28, ZBTB17, SLC39A3, MDFI, NBN, PTPN12, LIPE, TMBIM4, DDX39B, DDR1, CALD1, ZNF839, MCF2L, FGGY, SNAP23, NDRG2, DRC8, PCDH1, DAG1, TMEM259, COX20, NCLN, INO80C, AKAP12, SNRNP70, TCP11L1, RPLP0, BIRC2, ERBB4, CDK16, SUMO3, CREM, PTMS, FBF1, SALL2, GMNN, GMFB, TTC14, GTF3C5, PDHB, SEPTIN5, GPR108, TRPT1, TPT1, TARS3, CD59, SULF1, SPG21, ST3GAL4, TLE5, LGALS9C, TRMT11, REEP5, IGFALS, SYTL4, FRMD4B, UBXN8, DDAH1, B4GALT2, ATG4D, ST6GALNAC6, TFEB, IREB2, DENND5A, PON3, ARMC8, TAF1C, PCM1, TMPO, SHISA5, ACTG1, TMEM106C, ALG13, DDX17, SLC39A10, TMEM191B, RPL23A, PIK3C3, ABHD12B, PARVG, EPB41L2, PRDX1, CDK4, CIMAP1B, SLC12A4, PGAP3, COL14A1, KLHDC1, PPP2R5D, SLK, SRRM1, C1QTNF5, ADK, DPEP2, EFEMP2, SLC18A2, WBP1, PNPLA8, PSMA6, PSMD13, ITGA7, CMC2, SLC38A1, PIGA, NT5C3A, NCAPG2, MECOM, PKM, UGDH, PHLDB2, KIFC3, SUSD4, RNF14, S100A7, FDPS, TMPRSS13, IL1RAPL2, DNAH11, SYNGR2, U2AF1L4, RNF214, MAZ, RIMKLB, ACSF3, EXOC7, CTNNB1, GPSM2, LITAF, CAPN2, RHOBTB2, EIF4G2, GRAMD2B, PDXDC1, MTPAP, RHOT1, PGPEP1, PCID2, IAH1, APBB3, NENF, PRKAR1B, SAC3D1, COMMD1, LIN54, MCTP2, ATP6V0D1, SUMF2, RCL1, STX4, ZNF81, RBM38, GSTO1, HAX1, IPO4, MPPE1, LIG1, RPS3A, ARHGEF12, CACNB3, HDAC10, CDK1, CALCOCO2, G3BP1, NUMA1, WDR1, FOXK2, ALKBH2, ANKRD28, HPS4, HNRNPH1, PHC1, SNF8, SSBP3, SYVN1, PIGN, VEZT, NPHP1, ZNF3, SLCO4A1, ATXN2, PPP1R3F, DST, PHPT1, UBAP2, RPL7A, CIZ1, TFG, TDRP, FMNL1, ATG12, EWSR1, NUMB, KIF6, IKBKG, HDLBP, SRRM2, TSGA10, ARHGEF2, FBXO3, INPP5K, RPL18, ARHGEF7, DAGLB, CYBA, EZH2, CNOT6, ZNF566, AP4M1, ZNF596, PTPRO, EPB41L5, AKT2, CDK5RAP1, SNAPC2, PRKAR1A, ENY2, HMMR, IFT80, RBPJ, MATR3, TNFRSF14, PPP1R12A, NEK10, CTRC, BAG6, TXNRD2, TSPAN4, NBPF26, UMAD1, WBP2, DOCK9, FCGRT, PIGF, RNASEK, ACOT7, PDCD2, POFUT2, NDOR1, ARPC2, BNIPL, ATP2C1, COA8, TRABD, MYD88, ARHGDIA, SLC44A4, CCNL1, SMYD3, RPS20, LYRM4, CD24, WDR45, EFCAB5, FBXL12, SLC4A11, FGFR1, MPP1, ZMYM2, MDP1, NTPCR, ASPH, HMG20A, ZNF782, WARS1, ODF2, CPNE1, ARIH2, FADS2, PTPRS, RIC1, BOC, COMMD3, PLEKHG5, NDUFS8, MDM2, UCHL1, SLC30A6, BCAP29, RPL22, PAOX, NDUFS7, NR1H3, LRRFIP1, LGALS4, EPB41L3, HBP1, MID1, RALB, NCEH1, DERA, GTF3C2, RHOF, EVL, DYM, WDPCP, CDCA3, KIDINS220, SEMA6D, FAM107B, MPDU1, ZNF706, STK25, SPHK2, EIF4G1, GSTZ1, FAM76B, MACROH2A1, DCUN1D4, SPATA33, NAPEPLD, CRYAB, TPD52, IL17RB, POLR2E, PPA2, RPP30, SETD4, BAALC, MACC1, MTO1, TPM1, KRT15, GRB2, CFLAR, FSTL3, TCF7L2, USP39, DGKD, JOSD1, CNBP, CXCR6, CAST, TACC1, H3-3B, CANT1, ACAD8, ZFP36L1, QRICH1, PTK2, PALM2AKAP2, COL6A3, DUSP10, ZFAND1, TRAPPC12, PDCD5, AKR1C3, STARD3NL, ATF3, RPL8, SOD2, PANK4, HSD17B2, PDLIM5, MLKL, CDK5RAP3, MS4A6A, CADM1, PAIP1, EGLN2, MFSD11, SSR3, RABGGTB, SH3BP2, CD96, SMIM22, CS, OTUD5, TMC6, ITIH5, UAP1L1, LARP4, MAFF, SEPTIN4, CNPY2, TMEM218, USP46, UTP6, POC5, MRRF, POP4, VPS33B, TCIRG1, CCDC18, GORAB, PDGFRA, AP3D1, LIMS1, NFATC3, GNPDA1, ZNF395, FAM221A, KRTCAP3, DLG1, CTPS1, SLC37A3, PAK4, TENM2, AP1G2, MOV10, ZNF226, UROS, RAN, SEPTIN8, RGMA, RPS15A, TRPM4, RBPMS, HLA-DMB, GART, PLCB1, ACTR10, SLC67A1, RABL6, CYRIB, KIF21A, BTBD7, PRMT2, RPS27A, PSEN1, LIMD2, SRC, COQ7, MMP2, NLRP2, CELF2, COL16A1, DDHD1, TMEM237, ARF1, WWTR1, RBM39, MCFD2, MFSD8, FBLN2, DVL1, HP1BP3, SERHL2, RNASEH2C, GLT8D2, PRKAG1, NPY1R, TARDBP, SRSF7, ZSWIM8, ARFRP1, PEX14, MICAL1, ZNF608, ITK, PLEC, RAD51B, CYP4V2, DNPEP, THY1, FDXR, ARSA, PRR5, NLGN1, RAD52, GSTM4, STIP1, NCOA6, SORBS2, TGFB1I1, CCDC12, SUGP2, CACNA1D, FANCI, FBXL8, TTLL4, UBE2J2, NADK, TMEM165, CNOT10, HNRNPA1, SNX14, CHTF8, NCBP2, STARD3, DSN1, PELI3, BPTF, HDAC6, C2CD2, VIRMA, SLC35B1, ZNF577, INO80E, ICA1, P4HTM, MYL6, TXNL4A, PCTP, GPR155, POLG, PTS, RABL2B, GALE, CFAP45, SS18, SREBF1, LCN6, ALDH3A1, HM13, CYB561, FOXJ3, CPEB4, DNAJC7, ZNF682, SSB, ADGRG1, DENND2B, MIER1, VEGFA, CERS4, EML3, CPA4, RPUSD3, YTHDF3, FLOT2, SERPINH1, CATSPERG, ST7, MCOLN3, FYN, KIZ, CCAR2, EPB41L1, SULF2, ATG2B, SPDL1, FBXO7, ATRIP, RGL4, ZNF219, SH3D19, ERGIC3, ARFIP2, FGFR3, GPC1, KLC2, PLAGL1, LRRFIP2, OLFM1, TRA2A, PPIP5K2, SNUPN, RDH13, ZNF250, BIN1, VGLL4, YWHAZ, DMKN, IST1, MGAT4B, DUS1L, PCLO, GK5, HSD11B1L, RPL7, HERPUD1, ING4, FRY, TNFRSF1A, FXYD1, FGD3, PHF12, COMMD4, IFI16, ECH1, MDK, ENTREP1, PKMYT1, ECHDC1, MRPL9, SLC50A1, CCND3, CHST12, CD72, MPG, SH3BP1, UBAP2L, UQCC1, TXN2, UGP2, ANKRD6, MAP1S, PCBP2, SPARCL1, ZNF470, TYMP, CTSB, PMEPA1, CYP4B1, PPIL3, ATG16L2, CARD8, BMI1, CMSS1, NCF4, AASDHPPT, UBE2D3, TNPO1, PRC1, CD44, DMAC2, HMGN1, PPP1CC, LOX, CIRBP, MAEA, SERPINB8, SLC2A8, NOL8, GFUS, PER1, HSD17B4, WAC, ATP2C2, OCIAD1, STAP2, LTBP3, BECN1, MOSPD3, HDGF, ZNF821, POLD2, TDRD6, HPS5, ZNF641, RABGEF1, VEPH1, RUSC1, EXT2, KLRD1, TMEM123, IFT140, STOML1, STUB1, DMTF1, PRMT7, MEF2A, GGT1, ZNF688, SIGIRR, CD9, HACL2, QTRT1, ULK3, CKB, ABHD11, DAZAP2, IKZF1, SHMT2, SLC16A3, CCT5, THOC3, PPIL6, TRIP4, PFN2, SPINT1, CHMP4A, SMCO4, ARID1A, PICK1, STAT3, RAB30, ADAM23, COPB1, INPP4A, TLR1, PDCD10, SYNE4, NPIPA3, COX6C, FBXL13, SERPINF1, P4HB, YY1AP1, RPS6KA1, KCNMA1, ZBP1, GPX4, TADA2A, USP47, PHRF1, LIMCH1, ITGB2, TMEM86A, WDR37, NDUFS2, CDC37, FLII, MGRN1, RUFY1, CALM3, MAN2C1, BLCAP, PCYT1A, ARID1B, GORASP1, NAPA, DDX25, SLC26A1, ARHGEF9, IL32, PSME2, BMF, BBS1, SELENBP1, EIF4A1, TAOK3, ZNF655, PIGT, MAPRE3, APTX, MCM7, OCA2, RALGAPA1, SCHIP1, FKBP8, CCDC125, CD300LG, LTA4H, CASP8, HDAC2, NUCB1, ITGB1BP1, DDHD2, OSGEP, HYOU1, HES6, ACAT1, EEF1D, MUS81, FGFR2, WDR41, MARCHF6, CNDP2, DBNDD2, NME6, GPRC5A, NDUFB4, BCKDK, SEC61B, XBP1, MBNL1, MORF4L2, BRD9, GNE, MRPL55, HLA-C, GCOM1, GDI2, LSP1, SMAD3, KXD1, PSD4, STRADA, CHCHD5, YWHAQ, ZHX3, CDK2, FKBP2, MCRS1, ABCC10, STXBP2, TMEM184B, LDLRAD1, MBP, ZNHIT1, NFS1, USP11, NPEPPS, TERT, GRINA, MRPL23, SCAMP2, GLI4, SIRT7, MAN2A2, BTBD3, FBXO16, SMAD1, CNIH3, ZNF7, CD163, PRL, NIPA1, ORMDL1, CMC1, DDX11, ZNF783, GNB2, NOX5, ZNF845, GALT, PPOX, HAGHL, MOGS, FBLN5, MAGI2, RAB26, MAPK12, SPATS2L, NPC1, NFKBIB, EDC4, SEPTIN6, RPS6KB2, APBB1, MEST, NEDD4L, STARD10, LGALS9, GCA, TCEAL6, ELAPOR1, MDC1, ZNF155, NAGK, RPL13, ARID4B, SEC23B, ARL1, QKI, DHRS13, ACSF2, PLEKHJ1, CANX, CXXC1, PLD3, NUDT4, ZNG1B, PITPNA, MRPS25, TAF8, LTBR, OSBPL9, ACHE, CD99, NGLY1, MTMR11, EIF5, NEK9, DIS3L, SLC9A6, CCND2, STAT2, RSRP1, ANP32E, TIGD7, ZBTB38, FXYD2, ZNF581, ATP5F1A, AMT, NAA10, SNRNP40, CYB5R5, VPS37C, SIPA1, GPS1, RBBP7, SMTN, ELF3, MEGF11, DYNC1I2, SLC25A22, ECT2, BRF1, PHACTR2, PLEKHS1, GRIA1, MYLK, CFD, MEF2C, HYAL1, TMEM208, PARP10, RAD51AP1, SMAD4, TAF15, CDK2AP1, GUK1, TCTN1, ABHD3, LEPROTL1, COX7A1, NOX4, DKK3, MUTYH, IFITM10, ADAM15, PSME3IP1, NREP, TM7SF3, FHL1, SEPTIN7, NARF, ISLR, EML1, DAP3, RNPS1, KIF22, LRRC41, PHKB, LTO1, SIRT5, TRMU, TNFRSF19, MROH1, KIAA1191, AMD1, TNS2, NDUFB2, NPIPB4, TRPV2, ZC3H11A, APP, PPP4C, CCNE2, ATF7IP, NONO, ENPP2, GSN, SORD, ZZZ3, BAX, ESPL1, DPP8, MIB2, BCKDHA, USP19, DENND3, ZBTB20
